Source: Rummagene, which extracts columns of genes from supplementary tables. Genes are given as human symbols even where the study used another organism, and not in the table's order.

Genes (11): ADAMTS2 CDKN2A MMP13 MMP2 MMP9 ADAMTS4 TP53 SFRP4 ACAN COL1A1 COL2A1
Column: 12967_2025_6798_MOESM2_ESM.docx-0-Antibody

Paper: PMC12326596
